Paper: PMC3263758
Gene lists read by software from the paper's tables and supplementary files (Rummagene). Names were converted to human gene symbols, whatever the organism studied; row order is not kept.

Column: v1.xml-Table_1-Holotoxin
Genes (5): F2, ATP5PF, F7, F3, F5
